Source: Rummagene, which extracts columns of genes from supplementary tables. Genes are given as human symbols even where the study used another organism, and not in the table's order.

Genes (15): ACTN2 BAG3 DES JPH2 LMNA MYBPC3 MYH7 MYL2 RBM20 SCN5A TNNI3 TNNT2 TPM1 TTN VCL
Column: 13073_2026_1749_MOESM1_ESM.xlsx-Table_S4-Unnamed_19; 13073_2026_1749_MOESM1_ESM.xlsx-Table_S4-Unnamed_20

Genes (23): ACTC1 ACTN2 BAG3 CSRP3 DES DSP JPH2 LMNA MYBPC3 MYH7 MYL2 MYL3 NEXN PLN RBM20 SCN5A TNNC1 TNNI3 TNNT2 TPM1 TRIM63 TTN VCL
Column: 13073_2026_1749_MOESM1_ESM.xlsx-Table_S5-Unnamed_16

Genes (22): ACTC1 ACTN2 BAG3 CSRP3 DES DSP JPH2 LMNA MYH7 MYL2 MYL3 NEXN PLN RBM20 SCN5A TNNC1 TNNI3 TNNT2 TPM1 TRIM63 TTN VCL
Column: 13073_2026_1749_MOESM1_ESM.xlsx-Table_S5-Unnamed_17

Paper: PMC13563831
